Gene lists read by software from the paper's tables and supplementary files (Rummagene). Names were converted to human gene symbols, whatever the organism studied; row order is not kept.

Genes (7): GAPDH NELFA NELFB NELFCD NELFE TFF1 TFF3
Column: ol-22-05-13022.nxml--Gene
Caption: were analyzed under similar PCR conditions, except for the cycle number and annealing temperature (**Table I**)  Reverse transcription-semi-quantitative PCR primer sequences, PCR conditions and amplicon sizesGAPDHβ-actinNELF-BNELF-ANELF-C/DNELF-EKi67Survivin(BIRC5)TFF1TFF3

Paper: PMC8436359
